Paper: PMC11088262
Source: Rummagene, which extracts columns of genes from supplementary tables. Genes are given as human symbols even where the study used another organism, and not in the table's order.

Column: main.nxml-Table_5-Unnamed_0
Genes (29): ABCC2 ALDOB APOA1 APOA4 APOC3 BGN COL12A1 COL1A1 COL1A2 COL3A1 COL4A1 COL5A1 COL5A2 COL6A3 FABP1 FBN1 GC HMGCS2 HNF4A ITGB1 LUM NR1H4 PCK1 PPARA SPARC THBS1 THBS2 TIMP1 VCAN

Column: main.nxml-Table_6-Gene
Genes (16): AR CLOCK DMRT1 ESR1 EZH2 JUN NFE2L2 NR1H3 PPARG SALL4 SOX2 SOX9 TCF4 TET1 TP53 TP63
